Paper: PMC2755052
Source: Rummagene, which extracts columns of genes from supplementary tables. Genes are given as human symbols even where the study used another organism, and not in the table's order.

Column: v1.xml-Table_1-Bait
Genes (5): AGER, AIF1, CD4, HLA-DQA2, APOM
